Paper: PMC7212278
Gene lists read by software from the paper's tables and supplementary files (Rummagene). Names were converted to human gene symbols, whatever the organism studied; row order is not kept.

Column: MI2020-6062094.nxml--Gene
Caption: mentioned above, we summarized the various genetic variations that caused hereditary iron disease in **Table 1**  Genetic mutation causes iron metabolism disordersHFETFR2HJVTMPRSS6SLC40A1
Genes (5): HJV TMPRSS6 TFR2 SLC40A1 HFE
